Paper: PMC10189352
Gene lists read by software from the paper's tables and supplementary files (Rummagene). Names were converted to human gene symbols, whatever the organism studied; row order is not kept.

Column: mmc4.xlsx-Sheet1-Table_S5_GSEA_signature_genes_used_in_this_study
Caption: that had lost BRD4 were significantly downregulated by both BBC1115 and OTX-015 (Figure 2G; **Table S5**)  Table S5. GSEA signature genes used in this study
Genes (150): GSPT1, HIKESHI, COQ9, ATP5F1B, SERBP1, SFXN1, ENY2, PTGR2, RRS1, CENPP, TRIM45, ORC2, SNRPA1, HMGN5, EIF1AY, EEF1E1, NIFK, BCAS2, PSME3, UTP18, RRP15, PPAT, ETFB, DTYMK, PA2G4, DGCR6, SLC68A1, HSDL2, TIMM17B, CBX5, CLNS1A, ILKAP, RFC4, CALU, NDUFA9, PTTG1, CTPS1, DTD1, ENOPH1, XPOT, ETFA, SLC35A1, HDAC2, PTPRS, KDELR2, CDC73, CACYBP, CDC16, POLR3K, MRPL44, CDK2AP1, ST13, NUDT3, RBM14, DLAT, SMYD2, POLR2H, MRPL35, PCBD2, SLC25A37, NARS2, GALNT2, LYAR, TXNRD1, FIGNL1, PEBP1, NDUFB2, MTF1, RAD1, TASP1, ACP6, UTP11, METAP2, SLC16A1, DUT, MYB, THAP12, AGPAT5, MTF2, ANGPTL4, MRPL45, DYNLRB1, SKIC8, SUCLG2, PDE6D, DDX19A, MRPL51, FARSB, TMX4, EXOSC8, DRG1, USP14, CKS2, MTX2, SUCLG1, SEPHS1, NUDT5, GTF2F2, IDH3A, COASY, CCT7, NDUFC1, MRPL41, EXOSC7, CHCHD4, TRIM37, NUDT19, WDR36, HMGB3, PHKB, PPP1R3E, XRCC6, FTSJ1, ATAD3A, DKC1, PSMG2, MRPL39, PDCD2, PXMP2, CETN2, ILF2, SSBP3, SERF1A, AASDHPPT, MRPS16, TMEM186, TMED5, KLHL27, IMP3, CCT8, EBNA1BP2, CAD, OCRL, RPS27L, DCUN1D5, HTRA2, RWDD4, MRPL18, GPN3, E2F6, VKORC1, STRBP, TTC4, RSBN1, CCDC6, TMEM69, UBQLN4, KRTCAP2, GEMIN6, MRPL50

Column: mmc4.xlsx-Sheet1-Unnamed_1
Caption: that had lost BRD4 were significantly downregulated by both BBC1115 and OTX-015 (Figure 2G; **Table S5**)  Table S5. GSEA signature genes used in this study
Genes (214): DEF6, MZT1, ARHGDIB, APOBR, AP3S1, TMX4, CD47, BAZ2B, LACTB2, RPS6KA1, PARP8, DENND4A, CAPRIN1, GTF2I, NAA20, GSTCD, F7, OTULINL, TMED3, ZC3H6, CEBPE, SNX18, CYRIB, TET2, DENND1A, SLX4IP, SEC11C, MGAT5, CHD7, LRMDA, AGTPBP1, NF1, CRYBG3, SLC49A4, CCR3, ANP32B, H4C2, TBC1D24, PARVG, TGIF1, RPL32, ATP5MG, FAM117A, PXYLP1, MBNL1, GABPB1, SUSD1, TTC39C, PCYOX1L, AP1M1, IFNGR1, IKZF1, PTPRA, ATP1B3, TNRC6B, SIPA1L1, TFEC, COTL1, OTOGL, ARID2, ALKBH1, UNC5D, SGK3, DYNC2I2, MLKL, ZBTB1, MTUS1, NRROS, ETV6, ATF7IP, PSMC6, GDA, GNG12, TMEM40, PNN, HPGD, RASA2, GSR, SSRP1, LRRC8D, EZR, CSF2RA, VDAC2, ARHGEF10L, ARHGAP11A, CDK6, BCL2L14, FLI1, ZCCHC4, ZC3H4, NHLRC1, FEM1B, ST7, VCPKMT, MVB12B, ATF6, CD180, NXT1, CD53, OXTR, MRE11, GPR18, RNF217, MAX, EPS8L3, ZIC4, PHKB, SPI1, H3C6, PAPSS1, MAPKAPK2, TIAM1, LYST, FOXP1, APP, BICRAL, CBX8, XXYLT1, MRPL33, IRF2BP2, PTPRE, SELL, TCF4, DIDO1, SHISA2, GLRA3, IFT57, CMTM7, CETN1, PLEKHO2, ANP32E, MATR3, CD93, AFAP1L1, SPDL1, OGFRL1, SIK2, IRF2, PSMA1, PGPEP1L, GSDMC, IGLL1, TEX44, UBE2I, TYROBP, ANP32A, RPS23, IFNAR2, IRAK3, COX7A2, KCTD16, PAN3, NSD1, SLC39A13, OSBPL8, RXRA, OS9, BCKDHA, DGKZ, GPX3, FAM133B, CLEC4D, BCLAF3, GLRX, PREB, CDH6, RBMXL1, RAMP1, USE1, CELF2, RNF43, FGD4, TBC1D9B, ZMYND8, ITGA1, KANSL1, CCL3, RUNX2, TBC1D7, CHSY1, ITM2B, KCTD1, TAB2, TRERF1, TM9SF4, CFAP45, NLRP3, PDE4D, PIK3CG, LY6E, CFLAR, NFKB1, PI15, GINS1, ELF1, ATP13A3, CNBP, PMAIP1, F10, CCDC80, CTSG, DRC8, MORC3, VMP1, RUNX1, AHI1, MRPL1, ERG, GLIPR1, RASGEF1B, ST7L, EWSR1, MEF2C, MUC13
